Gene lists read by software from the paper's tables and supplementary files (Rummagene). Names were converted to human gene symbols, whatever the organism studied; row order is not kept.

Genes (5): ATP5PF F7 F3 F5 F2
Column: materials-09-00499.nxml--F-CNCs
Caption: the presence of an additional solvent were also studied. The results are summarized in **Table 2**  Reaction conditions of functionalization of CNCs in choline lactate ionic liquidF1F2F3F4F5F6F7

Paper: PMC5456852
